Source: Rummagene, which extracts columns of genes from supplementary tables. Genes are given as human symbols even where the study used another organism, and not in the table's order.

Genes (14): ACSL1, ADSS1, CNOT1, COL1A1, CORO7, DHRS7, FABP4, HRC, IRS1, KRT5, PRG2, SCD, UCP1, UCP3
Column: ijms-24-03657.nxml--Gene_Symbol
Caption: of 155 and 159 proteins versus warfarin induced aortic calcification, respectively (see Supplemental Data). **Table 1**  Top 10 differentially up- or downregulated proteins in SBI-425 versus vehicle-treated aortic samplesSCD1HRCUCP1COL1A1CNOT1IRS1UCP3ADSSL1FABP4ACSL1SVS4SVS6SVS5HBE2DHRS7KRT5PRG2LOC100912707CORO7

Paper: PMC9963640
